Paper: PMC7822895
Gene lists read by software from the paper's tables and supplementary files (Rummagene). Names were converted to human gene symbols, whatever the organism studied; row order is not kept.

Column: 42003_2020_1645_MOESM4_ESM.xlsx-BPH_enriched_proteins-Gene_symbol
Caption: enriched proteins identified within each data set are presented in Supplementary Data 1 and **2**  Supplementary Data 2
Genes (135): RBM14 UBE2NL YWHAQ TIMP1 WFS1 TPM4 CPQ UQCRH CAPN1 PDIA3 IQGAP1 ACP1 AKR1A1 DMBT1 HAAO FHL1 C1QBP C4A PTPN11 MAOB RUVBL2 SLIRP CLTA CTNND1 MAPK1 MYDGF FABP5 JUP SETSIP TPM1 BAG3 BRK1 USP14 MDH2 ATP6V1A MAN2B1 HRNR S100A7 ALDH1A3 STIP1 PAXX PRKAR2B PSAP MACROH2A1 ANP32A FUBP1 FBLIM1 LCP1 EIF6 DARS1 CTSZ RNPEP CASP14 CCS PTPRS MFAP2 ARF3 SF1 GNAS LCN1 PARVA SNX3 EIF4A3 ZG16B AHCY GYG1 MAP1LC3B2 EIF3B PIGR MXRA7 FLG2 LAMP2 RAN RAB7A CAVIN3 RACK1 CPE DSP OLFML1 PPP1CB MYL6B CAPZA2 PPIB MCAM PAGE4 PDLIM1 OLFML3 ASAH1 RHOC MAP4 MME GM2A EIF5A POLR2M CORO1A PGM3 CAV1 SLMAP USP5 ARG2 HMGN1 GSR ALAD HSD17B4 ADH5 DSG1 LSM7 UBE2L5 RBPMS ANPEP ORM1 UGDH GAS1 KLK11 ESYT1 CTTN ATL3 GSTM3 NT5C ITGA5 KLK3 AGA SELENOH GDI2 PPM1F ITGB1 HTT ILF3 SSR1 DDX1 BLVRA ARF4 HEBP1 VCAN APOD

Column: 42003_2020_1645_MOESM3_ESM.xlsx-PCa_enriched_proteins-Gene_symbol
Caption: PCa enriched protein data set, we first generated a tag cloud network of the **1**  Supplementary Data 1
Genes (106): GDF15 COPS8 TRIM21 ARHGDIA HLA-C CFAP119 APEH HRG CPA3 DDRGK1 FBP1 SYNPO2 PPL PCNX1 CRIP2 PDHB DDAH1 HK1 FLOT1 PSMA5 MTPN GLRX PDE4B FGG SNU13 DYNC1I2 SEPTIN9 CDK5RAP2 ZNF263 NEBL ECI1 DDOST SFXN1 LSM2 PSPC1 TPD52L2 AK3 CA1 FBLN5 TARDBP SLC4A1 SCN8A IGSF10 YWHAB YAP1 SYNM APOE CTNNB1 POLR2M RAB2B YWHAZ ECH1 ZFP14 SCG2 SF3B2 RBP4 TFG PSMB6 POSTN JPT1 PCSK1N CNN2 DBNL KHDRBS1 PPP1R14A ABRACL C3 SERBP1 XRCC5 TRMT112 ATG2A PHB1 NDRG1 PLIN3 SLC12A2 MAST4 SRRM2 P4HB SCOC PPP1R12B CKAP4 NDUFA2 CDH1 ACAT1 SUMO3 SET URM1 PAWR HYI DAZAP1 SRSF11 MZB1 APEX1 B2M CYB5R3 UFM1 ETHE1 DNPEP ISYNA1 CHP1 PARP9 ZYX DPY30 UTP15 GGT5 PFDN6
